Paper: PMC6545791
Source: Rummagene, which extracts columns of genes from supplementary tables. Genes are given as human symbols even where the study used another organism, and not in the table's order.

Column: 2945435.f1.docx-1-Gene_symbol
Caption: Figure S1: comparative study—stem cells versus fibroblasts—of 4 culture protocols. Figure S2: time-dependent expression of connexin 26 and consortin during OE-MSC differentiation. Figure S3: time-dependent expression of 4 dopaminergic markers during OE-MSC differentiation. Table S1: details of the 10 protocols used to differentiate OE-MSCs into dopaminergic neurons. Table S2: list of the 27 genes analyzed. Table S3: list of reagents used  Click here for additional data file
Genes (28): POU5F1 GJB2 DRD2 ASCL1 CORIN DDC PLXNC1 MAP2 SLC18A2 TUBB3 MAPT ALDH1A1 DLG4 SYP SNCAIP LMX1B LMX1A EN1 GPHN KCNJ6 SLC6A3 SNCA PITX3 RBFOX3 NR4A2 NES CNST TH
